Paper: PMC9574399
Source: Rummagene, which extracts columns of genes from supplementary tables. Genes are given as human symbols even where the study used another organism, and not in the table's order.

Column: fpsyg-13-1008857.nxml--Unnamed_0
Caption: the standard, the factor structure is verified, and the scale had good aggregation valid. **Table 4**  Discriminant validity test table and correlation coefficient matrixAC1AC2AC3AC4AC5SANTIPTMTPS
Genes (6): ADCY5, ADCY4, ADCY3, NAA50, ADCY1, ADCY2
